Paper: PMC9695046
Source: Rummagene, which extracts columns of genes from supplementary tables. Genes are given as human symbols even where the study used another organism, and not in the table's order.

Column: viruses-14-02444.nxml--Unnamed_0
Genes (7): FEV, IL6, IL1B, CXCL10, IL13, IL10, IL17A
